Paper: PMC10142243
Gene lists read by software from the paper's tables and supplementary files (Rummagene). Names were converted to human gene symbols, whatever the organism studied; row order is not kept.

Column: 12864_2023_9325_MOESM2_ESM.csv--Unnamed_0; 12864_2023_9325_MOESM2_ESM.csv--de_gene
Caption: To determine the independent prognostic TRRGs, **2**  Additional file 2: Supplementary Table 2. There were 206 differentially expressed TRRGs associated with OS
Genes (190): ABCA13, ABCB1, AFF3, AJM1, ALDH3A1, AQP5, AREG, ARHGAP4, ARHGEF33, ATP10B, AVPR2, BCL2, BCO1, BEST2, BHLHE22, BLK, BMP3, C3orf70, CACNA1D, CALML5, CAMK2N1, CARMIL3, CBLN2, CCDC177, CCR4, CCR7, CD19, CD27, CD5, CD79A, CDA, CELF2, CELSR3, CLEC3B, CNR1, COL6A5, COL6A6, CXCR5, CYP4X1, DCANP1, DERL3, DKK1, DMRTA2, DSCAM, ELAPOR1, ENPP3, EPHX3, EVPLL, F3, F5, FAIM2, FAM107A, FAM151A, FAM3B, FAT4, FCRL2, FCRL3, FCRL5, FCRL6, FCRLA, FGFR2, FKBP6, FLT3, FMO3, FOSL1, FOXP3, FRZB, GCK, GPRC5D, HCAR1, HLF, HMX2, HOOK1, HS3ST4, HUNK, ICAM4, IKZF3, IL17RB, IL17REL, IL1A, IL20, IL34, INSM1, IQCN, IRF4, ITPRIPL1, JCHAIN, KCNA2, KCNA3, KCNJ10, KCNS1, KEL, L1CAM, LAX1, LHX1, LILRA4, LMX1B, LRRC4B, LTA, LY9, M1AP, MASP1, MEI1, MGAT3, MOXD1, MS4A1, MT2A, MYCN, NEFH, NEXMIF, NKX2-3, NOS2, NRCAM, NT5E, NUGGC, P2RY8, PARM1, PGCKA1, PIK3R3, PLA2G2D, PLAC8, PLEKHG7, PNMA3, PNOC, POU2AF1, PRND, PRSS12, RAB39B, RANBP17, RBP5, RGMA, RGS5, RHBDL3, RNF212, ROBO1, RORB, SCUBE2, SELP, SEMA3A, SEMA3G, SERPINB12, SKAP1, SLAMF1, SLAMF6, SLC13A2, SLC26A1, SLC26A9, SLC44A4, SLC60A1, SMC1B, SMPDL3B, SOWAHA, SOX2, SOX21, SP9, SPIB, SPOCK2, SRPX, STAG3, STAP1, STAR, SVIP, SYCP2, TACR1, TCP11, TENT5C, TGFBR3, TIFAB, TMEM150C, TNFRSF13B, TNFRSF13C, TNFRSF17, TRIML2, TSPOAP1, UPB1, VCAM1, VEGFC, WDFY4, WNK3, XCR1, ZAP70, ZBTB7C, ZFP3, ZMAT1, ZNF366, ZNF541, ZNF662, ZNF711, ZNF831, ZYG11A

Column: 12864_2023_9325_MOESM1_ESM.csv--name
Caption: The workflow of the study is shown in Fig. **1**  Additional file 1: Supplementary Table 1. A total of 1896 differentially expressed therapeutic response-related genes (TRRGs) in TCGA-HNSC
Genes (1747): A2M, AADACL2, ABCA13, ABCA6, ABCB1, ABCB4, ABCB6, ABCC1, ABCD2, ABHD2, ACACB, ACE, ACER3, ACKR1, ACOXL, ACSS1, ACTL10, ACVR2A, ACVRL1, ADA, ADA2, ADAM22, ADAM23, ADAMTS10, ADAMTS17, ADAMTS18, ADAMTS9, ADAMTSL1, ADAMTSL2, ADCY5, ADD3, ADGRF3, ADGRF5, ADGRG2, ADGRG3, ADGRG5, ADGRL2, ADK, ADM, ADORA2A, ADRA2A, AEBP2, AFF2, AFF3, AGA, AGBL4, AGO1, AGPAT2, AGPAT4, AGTRAP, AHDC1, AIG1, AJM1, AK1, AKAP5, AKNA, AKNAD1, AKT3, ALB, ALDH1A1, ALDH2, ALDH3A1, ALK, AMER1, AMIGO1, AMIGO3, AMN, AMY1A, ANGPT1, ANGPTL2, ANGPTL4, ANKLE1, ANKRD28, ANKRD35, ANKRD37, ANKRD45, ANKRD55, ANKS1B, ANO2, ANOS1, ANTXR1, ANXA2, AOX1, AP3S1, APLN, APOA2, APOB, APOBR, APOH, AQP1, AQP5, ARAP2, AREG, ARHGAP24, ARHGAP26, ARHGAP35, ARHGAP4, ARHGEF15, ARHGEF28, ARHGEF33, ARID1B, ARID2, ARID5B, ARK2C, ARL10, ARL4D, ARMCX2, ARMCX3, ARNT2, ARSG, ARSL, ASAP3, ASCL1, ASCL4, ASPN, ASPRV1, ASRGL1, ASTL, ASXL3, ATF5, ATG9B, ATL1, ATP10A, ATP10B, ATP13A5, ATP2A3, ATP8B2, ATRNL1, ATRX, AUTS2, AVPR2, AXIN2, B3GALNT1, B3GALT5, B3GNT4, B3GNT5, BACE2, BAK1, BANK1, BARX2, BASP1, BATF, BAZ2B, BCAR3, BCL11A, BCL2, BCL2L11, BCL2L14, BCL6, BCO1, BDKRB1, BEND5, BEST2, BFSP2, BHLHA15, BHLHE22, BICDL1, BLK, BMF, BMP2, BMP3, BNC2, BNIP3, BOD1L1, BOP1, BPTF, BRD10, BRME1, BSN, BTK, BTLA, BTNL9, C10orf105, C11orf16, C17orf107, C1GALT1, C1QTNF4, C1QTNF7, C20orf204, C22orf15, C22orf31, C2CD5, C2orf15, C2orf81, C3orf70, C9, C9orf40, CA11, CA12, CA2, CA6, CA9, CABCOCO1, CACHD1, CACNA1C, CACNA1D, CACNA1F, CACNA2D3, CACNB2, CACNB4, CADM1, CADM4, CADPS2, CAGE1, CALCRL, CALML5, CALY, CAMK1D, CAMK2N1, CAMKK1, CAMKV, CARD9, CARHSP1, CARMIL3, CASKIN1, CASP1, CASP4, CASTOR2, CATSPERQ, CAV1, CAV2, CBFA2T3, CBLN2, CBLN3, CBX6, CBY2, CC2D2A, CCDC106, CCDC121, CCDC146, CCDC149, CCDC152, CCDC157, CCDC170, CCDC171, CCDC177, CCDC190, CCDC30, CCDC60, CCDC8, CCDC85A, CCDC87, CCDC88C, CCKAR, CCR10, CCR2, CCR4, CCR7, CCR8, CD19, CD200, CD22, CD226, CD248, CD27, CD28, CD34, CD38, CD40LG, CD5, CD59, CD79A, CD79B, CD84, CDA, CDC14A, CDC20B, CDC26, CDH22, CDH23, CDH3, CDIP1, CDK19, CDK3, CEBPA, CELF2, CELSR3, CEND1, CES3, CFAP119, CFAP157, CFAP161, CFAP206, CFAP263, CFAP44, CFAP91, CFL2, CHAD, CHADL, CHD3, CHD6, CHDH, CHGA, CHIC1, CHIT1, CHLSN, CHN1, CHODL, CHST6, CHST7, CHST9, CHSY3, CIAPIN1, CIART, CILK1, CIMIP5, CITED4, CKS2, CLEC14A, CLEC1A, CLEC3B, CLEC4E, CLEC9A, CLIC2, CLIC6, CLIP3, CLMB, CLNK, CLU, CLUL1, CNR1, CNR2, CNTN2, CNTN3, CNTNAP1, COL14A1, COL15A1, COL18A1, COL21A1, COL6A5, COL6A6, COL8A1, COL8A2, COL9A1, COL9A2, COMP, COMTD1, COX4I2, CPE, CPLX3, CPNE4, CPNE5, CPNE9, CPT1C, CPXM1, CPXM2, CPZ, CRACD, CRACR2B, CRB2, CREBBP, CRMP1, CROCC, CRTC1, CRYL1, CSF2, CSF2RB, CSF3, CSGALNACT1, CTF1, CTH, CTLA4, CTSL, CTTNBP2, CUBN, CUL9, CXCL12, CXCL13, CXCL8, CXCL9, CXCR3, CXCR5, CXXC4, CYB5R1, CYB5R5, CYBRD1, CYFIP2, CYP26A1, CYP26C1, CYP27A1, CYP2C8, CYP2E1, CYP2J2, CYP4X1, CYP7B1, DAAM2, DAB1, DAZL, DBP, DCAF4L1, DCANP1, DCBLD1, DCHS1, DCHS2, DCLK2, DDAH1, DDHD1, DDIT4, DDR2, DENND2D, DERL3, DEUP1, DGAT1, DGKE, DGKI, DGKQ, DHRS1, DHRS7, DISC1, DIXDC1, DKK1, DKK4, DLGAP1, DLX6, DMRTA2, DNAAF1, DNAJB13, DNALI1, DNASE1, DNASE2B, DNMT3A, DOCK10, DOCK11, DOCK2, DOCK8, DOK3, DOK4, DPEP2, DPT, DPY19L3, DPYSL2, DRAXIN, DRC2, DRC3, DRICH1, DSCAM, DTHD1, DTNB, DTX3, DUSP10, DUSP16, DUSP2, DUSP5, DUSP6, DYDC2, DYNLT5, DYRK1B, DYRK3, DZANK1, EBF1, EBF4, ECE1, ECEL1, EDNRB, EEF2K, EEIG1, EFHB, EFHC1, EFNA1, EGFL7, EGLN3, EHD3, EID3, EIF5A, EIF5A2, ELAPOR1, ELF5, ELK4, ELN, ELOC, ELOVL2, EMCN, EME2, EML4, EML5, EML6, ENG, ENO1, ENOX1, ENPP3, ENPP6, ENTPD2, ENTREP2, EPB41L1, EPB41L3, EPB41L4A, EPHA10, EPHA3, EPHA4, EPHA7, EPHB6, EPHX3, EPO, EPS8, EPYC, ERAP1, EREG, ERICH3, ERRFI1, ETV6, EVA1C, EVC2, EVPLL, F2RL1, F2RL2, F3, F5, F7, FABP1, FABP12, FABP5, FADS2, FAIM2, FAM107A, FAM110D, FAM120C, FAM124B, FAM151A, FAM171A1, FAM177B, FAM180A, FAM193A, FAM222A, FAM241A, FAM3B, FAM53A, FAM53B, FARP2, FAT3, FAT4, FAXDC2, FBLIM1, FBLN1, FBLN2, FBLN5, FBN1, FBXL6, FBXL7, FBXO41, FCHO1, FCRL2, FCRL3, FCRL4, FCRL5, FCRL6, FCRLA, FES, FEZ1, FEZF1, FGB, FGD5, FGF1, FGF12, FGF14, FGF18, FGF2, FGFBP1, FGFBP3, FGFR1, FGFR2, FGFRL1, FGL1, FHL2, FHOD1, FICD, FIGNL2, FJX1, FKBP6, FLG2, FLT3, FLVCR2, FMNL3, FMO3, FMOD, FNDC1, FNDC8, FOLH1, FOSL1, FOXD1, FOXD4L1, FOXE1, FOXF1, FOXF2, FOXL1, FOXP3, FOXRED2, FRAS1, FRAT1, FRAT2, FREM1, FRMD4A, FRY, FRZB, FSCN1, FUT4, FUZ, FXYD5, FZD1, FZD8, GAB3, GABBR2, GABRB2, GAL, GAL3ST4, GALE, GALM, GALNT5, GAP43, GATM, GC, GCK, GCLC, GCNT2, GDAP1, GDF5, GDPGP1, GFRA3, GFUS, GGT7, GIMAP1, GIMAP4, GIMAP6, GIMAP7, GIMAP8, GJA4, GJA5, GJB2, GJB6, GJD3, GLB1L3, GLCCI1, GLIS3, GLO1, GLS2, GNA14, GNB3, GNGT1, GOLGA7B, GP1BA, GPAT2, GPHA2, GPNMB, GPR137C, GPR150, GPR17, GPR173, GPR55, GPR62, GPRASP1, GPRC5D, GRAMD1C, GRAP2, GRIN2A, GRIN2C, GRM1, GRM8, GSTM2, GTF2I, GTSF1L, GUCY1A1, GUCY1B1, GUK1, GYPC, H2AC6, H2BC9, H3C7, H4C11, H4C16, HACD1, HBEGF, HBG1, HCAR1, HCLS1, HDX, HECTD4, HEPH, HERC2, HEY2, HHAT, HHEX, HHIP, HHLA2, HIF3A, HIGD1B, HILPDA, HIPK2, HIVEP1, HLA-DOB, HLF, HMCN1, HMGN5, HMMR, HMX2, HNF1A, HOATZ, HOOK1, HOXB2, HOXB4, HPCA, HRH1, HS3ST4, HSH2D, HSPA12B, HSPG2, HTR1F, HTR2A, HTR7, HTRA4, HTT, HUNK, HVCN1, ICA1, ICAM2, ICAM3, ICAM4, IDO2, IDUA, IER3, IER5, IFI27L1, IFNK, IFT140, IFT172, IFTAP, IGFBP2, IGFBP5, IGSF10, IKZF1, IKZF2, IKZF3, IKZF4, IL12B, IL16, IL17B, IL17RB, IL17RE, IL17REL, IL1A, IL1B, IL1RAP, IL20, IL24, IL2RB, IL2RG, IL34, IL4I1, IL9R, INF2, INKA2, INPP5D, INSM1, INSRR, INSYN2A, INTS6L, IQCN, IQSEC3, IRAK3, IRF4, IRGQ, ISLR, ITGA11, ITGA4, ITGA5, ITGA8, ITGA9, ITGBL1, ITK, ITPR1, ITPRIPL1, IVD, JADE1, JAK2, JAK3, JAM2, JCAD, JCHAIN, JMY, JPH1, JPT1, KAT6A, KAT6B, KATNAL2, KAZALD1, KCNA2, KCNA3, KCNAB2, KCNC3, KCNE2, KCNH1, KCNH2, KCNH8, KCNIP4, KCNJ10, KCNJ15, KCNJ2, KCNJ5, KCNK10, KCNN3, KCNQ5, KCNS1, KCTD11, KDM8, KDR, KEL, KIAA0319, KIAA1671, KIF12, KIF26B, KIF5C, KIR3DL2, KIT, KITLG, KL, KLC3, KLF10, KLF6, KLF9, KLHDC7B, KLHL14, KLHL32, KLHL6, KLRD1, KLRF1, KLRG1, KLRG2, KRABD2, KREMEN1, KRT24, KRTAP1-5, KRTAP13-2, KSR2, L1CAM, L1TD1, L3MBTL4, LACC1, LAT, LAX1, LCE1B, LCN12, LCNL1, LDHA, LDLR, LDLRAD4, LEF1, LGALS2, LGALS9, LGI2, LGI4, LGR4, LGR5, LGR6, LHFPL1, LHFPL7, LHX1, LHX6, LILRA4, LIME1, LIPE, LKAAEAR1, LMO4, LMX1B, LOXL1, LPAR3, LPAR4, LPIN1, LPIN2, LRIG1, LRIG3, LRP1, LRP6, LRRC15, LRRC37A2, LRRC4, LRRC4B, LRRC56, LRRC8B, LRRC8D, LRRN1, LSAMP, LTA, LTBP3, LTBP4, LTC4S, LURAP1, LY75, LY9, LYG1, LYZ, M1AP, MACROD2, MAFF, MAGI1, MAML2, MAN1C1, MANEAL, MANSC1, MAP1B, MAP3K12, MAP3K15, MAP3K19, MAP3K5, MAP3K7CL, MAP4K1, MARVELD3, MASP1, MCF2L, MDFI, MEAK7, MED12, MEF2B, MEGF10, MEGF8, MEI1, MEIS1, MEIS2, MEST, MEX3B, MFAP4, MFHAS1, MGAT3, MGAT4A, MGST1, MICU3, MINAR1, MIOX, MIXL1, MLKL, MLLT3, MLLT6, MMP19, MORN3, MOXD1, MPHOSPH6, MPL, MPST, MRGPRF, MROH8, MRPL15, MRPS28, MS4A1, MSANTD3, MSGN1, MSH4, MSI2, MSMO1, MSRB2, MT1X, MT2A, MTCL1, MTCL3, MTFR1, MTMR1, MYCN, MYLIP, MYO15B, MYO1A, MYO1B, MYO1H, MYO3A, MYO5C, MZF1, NAA20, NAAA, NAALADL2, NAIP, NALF1, NAP1L3, NAP1L5, NBEA, NBPF14, NBPF15, NCF1, NCOA1, NDFIP2, NDP, NDRG1, NEFH, NEK5, NEMP2, NEURL2, NEXMIF, NFAM1, NFATC2, NFIB, NFIL3, NHLRC4, NINJ2, NINL, NIPAL4, NKPD1, NKX2-3, NLRC3, NME1-NME2, NNT, NOCT, NOL4, NOS2, NOS3, NOSTRIN, NOTCH1, NOTCH4, NOXO1, NPB, NPFFR1, NPNT, NPY1R, NQO1, NR1D2, NR2C2, NR2F1, NR2F2, NRCAM, NRIP2, NRN1, NRXN3, NT5DC3, NT5E, NTMT1, NTRK2, NUAK1, NUDT13, NUDT16, NUDT7, NUGGC, NUP210, NUTF2, NYNRIN, OAF, OLFML1, OLFML2B, OPHN1, OR2A1, OR51E1, OR51E2, OR7A5, OR7C1, ORAI2, OSBPL7, OTUD7A, OTX1, OXGR1, OXT, P2RX1, P2RX6, P2RY8, P4HA1, P4HA2, P4HTM, PABPC4L, PACRG, PAEP, PAK3, PALD1, PAPSS2, PARD3B, PARM1, PARP15, PASK, PATZ1, PAX5, PAX8, PBX1, PCBD1, PCCA, PCDH19, PCLO, PCP2, PCTP, PCYT1B, PDE10A, PDE5A, PDE6B, PDE7B, PDE8B, PDGFA, PDGFRA, PDIK1L, PECAM1, PENK, PER3, PEX11A, PGAP1, PGC, PGCKA1, PGF, PGK1, PHLDA2, PHLPP1, PHYH, PHYHD1, PIK3C2B, PIK3R1, PIK3R3, PIKFYVE, PIM2, PIP5K1B, PIWIL4, PKDREJ, PLA1A, PLA2G2D, PLA2G6, PLAAT1, PLAC8, PLAU, PLB1, PLCB1, PLCB3, PLCD3, PLCE1, PLD5, PLEK2, PLEKHG1, PLEKHG4, PLEKHG7, PLEKHS1, PLGLB2, PLIN3, PLIN4, PLK2, PLK3, PLK5, PLP2, PLPP3, PLPPR4, PLVAP, PLXDC1, PNLDC1, PNMA3, PNMA8B, PNOC, PNP, PODN, PODXL, POF1B, POU2AF1, POU2AF3, POU2F2, PPARGC1B, PPFIA2, PPFIBP2, PPIA, PPIF, PPM1H, PPM1K, PPM1N, PPP1R14B, PPP1R14C, PPP1R14D, PPP1R16B, PPP1R3B, PPP1R3D, PPP1R3E, PRDM15, PRDM6, PRELP, PREX1, PREX2, PRICKLE1, PRKAR2B, PRKD1, PRKX, PRMT6, PRND, PRNP, PROK2, PRPH2, PRR12, PRR3, PRR5L, PRRG1, PRRG3, PRRT1, PRRT2, PRRT3, PRRX1, PRSS12, PRSS36, PRTFDC1, PRTG, PSD, PSEN2, PSG9, PSMA8, PSORS1C1, PTCH1, PTCH2, PTGER1, PTGER3, PTGIR, PTGR1, PTH2R, PTK6, PTN, PTPN5, PTPN6, PTPN7, PTPRB, PTS, PTX4, PURG, PVRIG, PXDC1, PXYLP1, PYGL, PYY, RAB15, RAB38, RAB39B, RAB42, RAC2, RAD9B, RAET1G, RAI2, RALGPS1, RAMP2, RAMP3, RANBP17, RARB, RASGEF1B, RASGRP3, RASSF2, RASSF9, RAVER2, RBIS, RBP5, RBPMS, REEP3, REEP6, REM1, REPIN1, RERG, REV3L, RFTN2, RGL1, RGMA, RGPD8, RGS13, RGS20, RGS5, RHBDL3, RHOD, RHOJ, RHOXF1, RIDA, RIMBP3, RIMBP3C, RIMKLA, RINL, RIPOR2, RIPPLY2, RND1, RND3, RNF144A, RNF175, RNF212, ROBO1, ROBO2, RORA, RORB, RPGRIP1, RPL12, RPL27, RPL30, RPL31, RPL35, RPL36, RPL36A, RPL7, RPL7A, RPL8, RPRM, RPS18, RPS24, RPS3, RPS6KA6, RRAS2, RSPH4A, RSPO3, RTL5, RTN1, RTP1, RTTN, RUNDC3B, S100A10, S100A14, S100A16, S100A2, S100A6, S100A9, S1PR1, S1PR4, SACK1A, SALL2, SAMD12, SAMD15, SAMD3, SARDH, SARM1, SATB1, SAXO6, SBK1, SCAMP5, SCARA3, SCD5, SCG3, SCML2, SCML4, SCN8A, SCNN1A, SCNN1B, SCUBE2, SDC4, SDK1, SEL1L3, SELE, SELENBP1, SELENOW, SELL, SELP, SELPLG, SEMA3A, SEMA3D, SEMA3G, SERINC2, SERPINB1, SERPINB12, SERPINB6, SERPINE1, SERPINF1, SERPINF2, SERPINI1, SESN3, SETD1B, SEZ6L, SFMBT2, SFRP4, SH2D1B, SH2D3A, SH2D3C, SH2D5, SH3BGRL2, SH3BP5, SH3TC2, SHC3, SHE, SHISAL2A, SHROOM4, SIAH3, SIGLEC8, SIPA1L3, SIRT4, SIX1, SIX4, SKAP1, SKIDA1, SKOR1, SLAIN1, SLAMF1, SLAMF6, SLC10A4, SLC12A2, SLC12A3, SLC12A5, SLC13A2, SLC14A1, SLC14A2, SLC16A1, SLC16A12, SLC16A14, SLC16A4, SLC16A5, SLC17A9, SLC18A1, SLC1A1, SLC1A2, SLC22A15, SLC25A10, SLC25A39, SLC25A45, SLC25A53, SLC26A1, SLC26A5, SLC26A9, SLC34A2, SLC35E2B, SLC35F1, SLC38A8, SLC44A4, SLC45A4, SLC49A3, SLC4A11, SLC4A8, SLC60A1, SLC6A17, SLC6A2, SLC6A6, SLCO2A1, SLIT2, SLIT3, SLITRK5, SMAD6, SMARCA2, SMC1B, SMPDL3B, SNAP25, SNED1, SNRPN, SNTA1, SNURF, SNX20, SNX3, SOBP, SOCS1, SOSTDC1, SOWAHA, SOWAHB, SOX12, SOX18, SOX2, SOX21, SOX30, SOX4, SP140, SP9, SPARCL1, SPAST, SPATA13, SPATA25, SPATA6L, SPATC1, SPDYE5, SPIB, SPINK1, SPMIP6, SPOCK2, SPRN, SPRY2, SPTBN2, SRPX, SRRM5, SSC5D, SSTR1, SSTR3, SSUH2, ST6GAL1, ST6GALNAC3, ST8SIA4, STAG3, STAP1, STAR, STARD10, STIM2, STK17A, STK36, STON1, STOX1, STOX2, STRA6, STRADB, STRIP2, SULT1C2, SULT1C4, SULT1E1, SV2A, SVIL, SVIP, SYBU, SYCE1, SYCP2, SYNDIG1, SYNE1, SYNE3, SYNE4, SYNGR3, SYT11, SYT2, SZT2, TACR1, TAF1, TAF1L, TAS1R3, TBC1D2, TBC1D5, TBX6, TCAF2, TCEA3, TCEAL9, TCF4, TCIM, TCN2, TCP11, TEF, TEK, TEKT2, TENM4, TENT5C, TESC, TEX11, TEX15, TEX30, TFEC, TGFB3, TGFBI, TGFBR3, THBD, THSD1, THSD7A, THSD7B, TIAM1, TIFAB, TIPARP, TLDC2, TLE4, TLR10, TLR9, TM4SF19, TMC8, TMEM114, TMEM119, TMEM130, TMEM139, TMEM141, TMEM144, TMEM150C, TMEM151B, TMEM154, TMEM170B, TMEM171, TMEM178A, TMEM200B, TMEM200C, TMEM204, TMEM215, TMEM216, TMEM220, TMEM236, TMEM255A, TMEM273, TMEM35A, TMEM92, TMPPE, TMSB10, TMSB15A, TMT1A, TNFAIP2, TNFRSF12A, TNFRSF13B, TNFRSF13C, TNFRSF17, TNFRSF19, TNFRSF4, TNFRSF6B, TNFRSF8, TNFSF13, TNFSF8, TNRC6B, TNRC6C, TNS1, TNS2, TNXB, TOP1MT, TOR4A, TP53, TP53INP1, TP73, TRAF3IP2, TRAM2, TREM1, TRIB2, TRIB3, TRIL, TRIM17, TRIM2, TRIM74, TRIML2, TRMT112, TRO, TRPC6, TRPS1, TRPV1, TRPV2, TRPV4, TRRAP, TSACC, TSGA10IP, TSHR, TSHZ2, TSPAN11, TSPAN12, TSPAN32, TSPOAP1, TSPY4, TSSK4, TTBK1, TTC16, TTC21A, TTC23L, TTC28, TTC7B, TTLL11, TUBB6, TULP1, TXK, TXN, TYW2, UBD, UCP2, UGDH, UGT1A6, UGT1A7, UGT1A9, ULBP2, UNC119B, UNC13B, UNC5C, UNKL, UPB1, UPP1, USP11, UTRN, UVSSA, VANGL2, VASH1, VASH2, VASN, VCAM1, VEGFA, VEGFC, VILL, VSIG10, VSIG2, VSTM4, VTN, VWCE, VWF, WDFY4, WDR49, WDR62, WDR90, WFDC2, WFIKKN1, WFS1, WIPF1, WIPI1, WNK2, WNK3, WNT9B, WSCD1, XCR1, XKR4, XYLB, YPEL1, ZAP70, ZBED3, ZBP1, ZBTB12, ZBTB18, ZBTB32, ZBTB39, ZBTB49, ZBTB7C, ZC3H12D, ZCCHC12, ZCCHC18, ZDHHC14, ZDHHC15, ZDHHC2, ZDHHC21, ZDHHC23, ZEB1, ZFAND2A, ZFP14, ZFP3, ZFP82, ZIK1, ZKSCAN7, ZMAT1, ZMAT3, ZNF132, ZNF135, ZNF141, ZNF165, ZNF180, ZNF214, ZNF239, ZNF254, ZNF280B, ZNF284, ZNF300, ZNF334, ZNF347, ZNF362, ZNF366, ZNF382, ZNF396, ZNF423, ZNF43, ZNF454, ZNF48, ZNF486, ZNF490, ZNF493, ZNF496, ZNF512, ZNF518A, ZNF521, ZNF540, ZNF541, ZNF546, ZNF566, ZNF577, ZNF578, ZNF587, ZNF589, ZNF594, ZNF619, ZNF629, ZNF646, ZNF649, ZNF652, ZNF660, ZNF662, ZNF667, ZNF671, ZNF678, ZNF689, ZNF70, ZNF703, ZNF711, ZNF713, ZNF721, ZNF732, ZNF737, ZNF740, ZNF771, ZNF780B, ZNF804A, ZNF831, ZNF853, ZNF879, ZNF91, ZP3, ZSCAN16, ZSCAN5B, ZSWIM3, ZSWIM4, ZYG11A
